Paper: PMC11044210
Gene lists read by software from the paper's tables and supplementary files (Rummagene). Names were converted to human gene symbols, whatever the organism studied; row order is not kept.

Column: ao3c10257_si_001.pdf-2-C1; ao3c10257_si_001.pdf-2-C1_1
Genes (6): C2, C3, C4A, C5, C6, C7
